Paper: PMC11912874
Source: Rummagene, which extracts columns of genes from supplementary tables. Genes are given as human symbols even where the study used another organism, and not in the table's order.

Column: supplementary_tables_bbaf081.xlsx-Table_S3-Table_S4_Consensus_COAD_network
Genes (2311): A2M AAR2 AASDHPPT ABI2 ABI3 ACAP1 ACAP2 ACP5 ACTA2 ACTG2 ACTR10 ACTR2 ACTR6 ADAM10 ADAM12 ADAM33 ADAMTS1 ADAMTS10 ADAMTS12 ADAMTS14 ADAMTS2 ADAMTS4 ADAMTS7 ADAMTSL4 ADAT3 ADNP AEBP1 AFAP1L1 AFF4 AFTPH AGER AGGF1 AGO3 AGPS AHCTF1 AHI1 AIF1 AIMP1 AKAP11 AKAP13 AKAP8L AKAP9 AKIRIN1 AKT3 ALG11 ALG6 ALKBH8 ALOX5AP ALPK2 ALS2CL AMD1 AMOTL1 ANAPC10 ANAPC4 ANGEL2 ANGPTL2 ANK2 ANKRD11 ANKRD12 ANKRD13C ANKRD26 ANKRD28 ANKRD46 ANKS3 ANTXR1 AP1AR AP1G1 AP3D1 AP3M1 AP3S1 AP4E1 APAF1 APBB1 APBB1IP API5 APOBEC3G APOC1 APOE APOL3 APOOL APPBP2 APPL1 APPL2 AQP1 AQP3 AQP9 AR ARB2A ARCN1 ARFGEF2 ARFIP1 ARGLU1 ARHGAP11A ARHGAP12 ARHGAP15 ARHGAP25 ARHGAP30 ARHGAP31 ARHGAP5 ARHGAP9 ARHGEF12 ARHGEF15 ARHGEF17 ARHGEF25 ARHGEF6 ARID1A ARID2 ARID4A ARID4B ARIH1 ARL14EP ARL5A ARL5B ARL6IP1 ARL8B ARMC1 ARMC5 ARMC6 ARMC8 ARNT ARPC3 ARPP19 ARRDC1 ARSI ASH1L ASNSD1 ASPN ASXL1 ASXL2 ATAD2B ATAD5 ATAT1 ATE1 ATF2 ATF4 ATF7 ATG14 ATG4C ATG5 ATL2 ATM ATMIN ATP10A ATP13A3 ATP2B4 ATP2C1 ATP6AP2 ATP6V1C1 ATP6V1D ATP8B2 ATRX ATXN1L ATXN2L AURKB AXIN2 B4GALNT1 BACH1 BARD1 BASP1 BAZ2A BAZ2B BBX BCAP29 BCAS2 BCAT1 BCCIP BCL2A1 BCL2L13 BCL6 BCL6B BCLAF1 BDP1 BET1 BFAR BGN BICC1 BIN2 BIRC2 BIRC6 BIVM BLM BLOC1S2 BLOC1S6 BLTP1 BMF BMI1 BMP1 BMPR2 BOC BOD1L1 BRCA1 BRD10 BRIX1 BRMS1L BRPF1 BRWD1 BRWD3 BTF3L4 BTG1 BTK BUB1 BUB3 BZW1 C1D C1GALT1 C1QA C1QB C1QC C1R C1S C2CD5 C3 C3AR1 CACYBP CAD CALCRL CALD1 CALM2 CAMSAP2 CAPN7 CAPZA1 CARF CASP8AP2 CAV1 CBL CBX3 CCAR1 CCDC102B CCDC124 CCDC136 CCDC138 CCDC14 CCDC186 CCDC43 CCDC8 CCDC80 CCDC82 CCDC88A CCL18 CCL4 CCL5 CCM2L CCNA2 CCNB1 CCNC CCNE2 CCNH CCNL1 CCNL2 CCNT1 CCNT2 CCR1 CCR5 CD14 CD163 CD180 CD2 CD209 CD247 CD248 CD28 CD2AP CD300A CD300C CD300LF CD33 CD34 CD37 CD3E CD4 CD48 CD52 CD53 CD6 CD74 CD84 CD86 CD93 CD96 CDC23 CDC27 CDC37 CDC37L1 CDC40 CDC42 CDC50A CDC5L CDC73 CDCA2 CDCA4 CDCA8 CDH11 CDH5 CDK10 CDK13 CDK14 CDK17 CDK5RAP1 CDKN3 CDX2 CEACAM1 CEACAM6 CEBPA CEBPB CEBPZ CELF1 CENPA CENPC CENPE CENPH CENPK CENPQ CENPT CEP120 CEP162 CEP170 CEP290 CEP295 CEP350 CEP55 CEP57 CEP63 CEPT1 CERCAM CETN3 CFAP97 CFH CFL2 CFP CGGBP1 CGRRF1 CHCHD7 CHD1 CHD4 CHD9 CHEK1 CHM CHMP2B CHMP3 CHMP5 CHN1 CHORDC1 CHRD CHST11 CHST2 CIC CIITA CIRSR CKAP2L CLASP2 CLASRP CLEC11A CLEC14A CLEC7A CLIC2 CLIC4 CLIP1 CLIP3 CLK1 CLK2 CLK3 CLK4 CLMP CLOCK CLPX CMKLR1 CMPK2 CMTM3 CNN1 CNOT3 CNOT6 CNOT6L CNOT7 CNOT8 CNRIP1 CNTN4 CNTNAP1 CNTRL COG3 COL11A1 COL12A1 COL14A1 COL15A1 COL18A1 COL1A1 COL1A2 COL3A1 COL4A2 COL5A1 COL5A2 COL5A3 COL6A1 COL6A2 COL6A3 COL8A1 COL8A2 COMMD2 COMMD8 COPB1 COPE COPS2 COPS3 COPS4 COPS5 COPZ2 CORIN CPSF1 CPSF2 CPSF6 CPXM1 CPXM2 CREB1 CREB5 CREBBP CREBL2 CREBRF CREM CRIP2 CRIPT CRISPLD2 CRK CRKL CRLS1 CRMP1 CRYAB CSAD CSDE1 CSF1 CSF1R CSF2RB CSF3R CSGALNACT2 CSNK1G3 CSPG4 CSTF3 CTBS CTCF CTDSPL2 CTHRC1 CTNNB1 CTR9 CTSK CTSL CUL4A CUL4B CUL5 CWC15 CWC22 CWC27 CWF19L2 CXCL10 CXCL12 CXCL9 CXCR4 CYB561D2 CYB5R4 CYBB CYBRD1 CYC1 CYGB CYLD CYTH4 CYTIP CYYR1 DAAM1 DAAM2 DACT3 DBF4 DBF4B DBT DCHS1 DCK DCN DCP1A DCP2 DCUN1D1 DDIAS DDIT3 DDR2 DDX1 DDX18 DDX20 DDX21 DDX39B DDX3X DDX6 DEK DENND1B DENND4A DENND6A DENR DEPDC1 DERL1 DERL3 DES DHX29 DHX35 DHX36 DHX38 DHX57 DHX9 DIAPH2 DICER1 DIO2 DIS3 DISC1 DKK3 DLAT DLC1 DLD DLG1 DLG4 DLGAP5 DMTF1 DMXL1 DNA2 DNAJB14 DNAJB4 DNAJB5 DNAJC13 DNAJC2 DNAJC21 DNM1L DNMT1 DNTTIP2 DOCK10 DOCK2 DOCK4 DOCK8 DOHH DOK2 DOK3 DPP8 DPY19L3 DPY19L4 DPY30 DPYSL3 DR1 DRAM1 DRC4 DSE DTD2 DTL DTNBP1 DTX2 DUS3L DVL1 DYNC1LI1 DYNC1LI2 DYNC2LI1 DYSF DZIP1 E2F1 E2F3 E2F4 E4F1 EAF1 EBAG9 EBF1 EBI3 EBNA1BP2 ECD ECM2 ECSIT ECT2 EDIL3 EFEMP1 EFEMP2 EFNA5 EFS EGFL8 EGFLAM EGFR EGR1 EHD2 EHD3 EIF1B EIF2A EIF2AK2 EIF2S1 EIF3E EIF3H EIF3J EIF4E EIF4G3 ELF1 ELF2 ELK3 ELK4 ELMOD2 ELN EMC2 EMILIN1 EML1 EMP3 ENG ENTPD1 ENTPD4 ENY2 EP300 EPAS1 EPG5 EPS15 ERBB2 ERCC6L2 ERG ERGIC2 ERP44 ESCO1 ESCO2 ESR1 ESRRA ETAA1 ETF1 ETS1 ETS2 ETV4 EVC EVC2 EVI2B EVI5 EVL EXOC1 EXOC5 EXOC6 EXOC8 EXOSC8 EZH2 F13A1 FAM110B FAM114A2 FAM133B FAM168B FAM193B FAM199X FAM204A FAM20A FAM20B FAM20C FAM76B FAM78A FAM91A1 FANCA FANCD2 FANCI FANCL FAP FAR1 FAS FAT4 FBLN1 FBLN2 FBLN5 FBN1 FBXL22 FBXL3 FBXL4 FBXL7 FBXL8 FBXO11 FBXO28 FBXO3 FBXO30 FBXO33 FBXO45 FBXO5 FCER1G FCF1 FCGR2A FCGR3A FEN1 FERMT2 FEZ1 FGD2 FGF1 FGFR1 FGFR1OP2 FGL2 FGR FHL1 FIBIN FILIP1 FILIP1L FKBP3 FKBP8 FLI1 FLNA FLRT2 FLT4 FMNL1 FN1 FNDC1 FNDC3B FNIP1 FOS FOSL2 FOXM1 FOXN2 FOXO3 FOXP3 FPGT FPR1 FPR3 FRA10AC1 FRG1 FRMD6 FRS2 FRS3 FSTL1 FXYD6 FZD4 G2E3 G3BP1 GAB3 GABARAPL1 GABPA GAS1 GAS7 GATA1 GATA2 GATA3 GBP1 GBP4 GBP5 GCFC2 GCLM GEM GEN1 GFPT2 GGPS1 GGT5 GID8 GIGYF1 GIGYF2 GIMAP1 GIMAP4 GIMAP6 GIMAP7 GIMAP8 GIT2 GJA1 GJA4 GJA5 GJB1 GJC1 GLI1 GLI2 GLI3 GLIS2 GLMN GLO1 GLT8D2 GLYCTK GMCL1 GMFB GMFG GNAI2 GNB4 GNB5 GNG11 GNG12 GNG2 GNGT2 GNPDA2 GNPNAT1 GOLGA2 GOLGA4 GOLGA5 GOLGB1 GOLPH3 GOLT1B GON4L GOPC GORAB GPALPP1 GPATCH2 GPBP1 GPC6 GPNMB GPR176 GPR183 GPR34 GPR4 GPR68 GRAP2 GREM1 GRN GSTCD GTF2A1 GTF2B GTF2H1 GTF2H3 GTPBP2 GTPBP8 GXYLT1 GYPC GZMA HAPLN3 HAT1 HAUS3 HAUS6 HAVCR2 HBS1L HCK HCLS1 HCST HDAC1 HDAC10 HDAC2 HDAC4 HDAC7 HDAC9 HEATR5B HECTD4 HEG1 HELLS HELZ HERC4 HERPUD2 HEXIM2 HEY2 HEYL HGF HGS HHEX HHIPL1 HIBADH HIC1 HIF1A HIGD1A HIP1 HIPK3 HIVEP1 HIVEP2 HJURP HK3 HLA-DMA HLA-DMB HLA-DOA HLA-DPA1 HLA-DPB1 HLA-DQA1 HLA-DQB1 HLA-DRA HLA-DRB1 HLA-DRB5 HLX HMCN1 HMGA1 HMGB1 HMMR HNRNPK HNRNPLL HNRNPU HOMER1 HOOK1 HOPX HOXD3 HSD17B11 HSF2 HSPA12B HSPA13 HSPA4 HSPB6 HSPB7 HSPB8 HSPD1 HSPG2 HSPH1 HTRA1 HTRA3 HTT HYCC2 HYI ICAM1 ICE1 ICE2 ID1 IER3IP1 IFFO1 IFI44 IFI44L IFIT1 IFIT2 IFIT3 IFRD2 IFT80 IFT88 IGFBP5 IGFBP6 IGFBP7 IGSF6 IKZF1 IKZF3 IKZF5 IL10RA IL12RB1 IL15 IL16 IL18BP IL1R1 IL21R IL2RA IL2RB IL3RA IL6ST IL7R ILF3 ILK IMMP1L ING3 INHBA INO80D INSIG2 INSR INTS6 INTS8 IPMK IPO11 IPO7 IREB2 IRF1 IRF2BP1 IRF3 IRF8 ISLR ITGA11 ITGA4 ITGA5 ITGAL ITGAM ITGAV ITGAX ITGB1 ITGB2 ITGB3 ITK ITM2C ITPR1 ITSN2 JAK3 JAM2 JAM3 JKAMP JMJD1C JMY JPH2 JUN JUND KANK2 KANK3 KATNA1 KATNBL1 KCNE4 KCNMB1 KCNN3 KCTD9 KDR KIAA1755 KIDINS220 KIF11 KIF14 KIF1B KIF23 KIF3C KIFC3 KIN KLF2 KLF4 KLF5 KLF8 KLHL28 KLHL5 KLHL6 KMT2A KMT2D KNSTRN KPNA1 KPNA3 KPNA4 KPNA5 KPNA6 KRAS KRIT1 KRR1 KRT8 KTN1 L2HGDH L3MBTL3 LACC1 LAG3 LAIR1 LAMA4 LAMTOR3 LANCL1 LAPTM5 LARP4 LARP7 LATS1 LAYN LBH LCOR LCORL LCP1 LCP2 LDB2 LDOC1 LEMD3 LENG8 LEPROT LEPROTL1 LGALS1 LIG4 LILRA5 LILRB1 LILRB2 LILRB3 LILRB4 LILRB5 LIMD2 LIMS1 LIN7C LLPH LMBRD2 LMO2 LMOD1 LNPEP LOX LOXL1 LOXL2 LPXN LRCH3 LRP1 LRRC15 LRRC25 LRRC32 LRRC40 LRRC58 LRRC59 LRRC8B LRRC8C LSM14B LSM2 LSM3 LSM5 LSM7 LSM8 LSP1 LST1 LTB LTBP2 LTN1 LTV1 LUC7L3 LUM LY6G5B LY86 LYL1 LYNX1 LYRM2 LYSMD3 LZTFL1 LZTS1 MACF1 MAD1L1 MAD2L1 MAF MAGOHB MAN1A2 MANEA MAP1A MAP1B MAP2K2 MAP3K2 MAP3K3 MAP3K5 MAP3K7 MAP4K1 MAP4K3 MAP4K5 MAPK10 MAPK8 MAPKBP1 MAT2B MAX MBD3 MBD4 MBIP MBNL1 MBTD1 MCAM MCC MCM10 MCM3 MCM5 MCM6 MCM7 MCM9 MCRS1 MCTS1 MDFI MDFIC MDM2 MDM4 MED1 MED13 MED21 MED4 MED6 MED7 MEIS1 MEIS3 MELK MEN1 METTL14 MEX3B MFAP2 MFAP4 MFGE8 MFN1 MFSD12 MGP MGST2 MIB1 MIEN1 MIER1 MIER3 MIS18BP1 MITD1 MITF MKLN1 MLLT1 MLLT6 MMADHC MMGT1 MMP11 MMP14 MMP19 MMP2 MMP25 MMRN2 MNAT1 MOB1A MOB1B MOB4 MOCS3 MORC3 MOSPD2 MOXD1 MPDZ MPHOSPH10 MPHOSPH6 MPHOSPH8 MRAS MRC1 MRC2 MRGPRF MRPL11 MRPL13 MRPL19 MRPL3 MRPL32 MRPL4 MRPL55 MRPS10 MRPS12 MRPS17 MRPS22 MRPS34 MS4A4A MS4A6A MS4A7 MSC MSH2 MSH5 MSH6 MSN MSR1 MSRB3 MTA1 MTBP MTCL2 MTDH MTERF3 MTF2 MTFR1 MTIF2 MTIF3 MTMR2 MTMR6 MTPN MTR MTRF1L MTX2 MUC2 MXRA5 MXRA8 MYB MYC MYCN MYCT1 MYH10 MYH11 MYL9 MYLK MYNN MYO1F MYO1G MYO5A MYO9A MYSM1 MZB1 MZT1 N4BP2L2 NAA15 NAA16 NAA25 NAA30 NADSYN1 NAF1 NAP1L1 NBN NCAPG NCAPH NCF1 NCF2 NCKAP1 NCKAP1L NCOA1 NCOA2 NCOA3 NCOA6 NCOR1 NDC80 NDN NDOR1 NDUFA5 NDUFAF6 NDUFS7 NEDD1 NEGR1 NEK1 NEK2 NEK7 NELFCD NEMF NEXN NF1 NFE2L2 NFIC NFIL3 NFKB1 NFKBIA NFKBID NFS1 NFYB NGDN NHLRC2 NHLRC3 NID2 NIF3L1 NIFK NIPBL NKAP NKG7 NKRF NLGN2 NLRC3 NMD3 NME7 NMI NOC3L NOL10 NOL11 NOL8 NOSIP NOTCH4 NOVA2 NPAT NPEPPS NPHP3 NPR1 NR2C2 NR2F6 NR3C1 NR4A1 NRAS NRBF2 NRF1 NRIP1 NRP1 NRP2 NSL1 NSMCE2 NSMF NSUN3 NT5C3A NTM NTNG2 NUAK1 NUBP2 NUDCD1 NUDCD2 NUDT21 NUF2 NUFIP2 NUP133 NUP153 NUP54 NUP98 NUS1 NUSAP1 NXF1 NXT2 OAS2 OCIAD1 OFD1 OGT OIP5 OLA1 OLFML1 OLFML2B OMA1 OPA1 ORC4 ORC6 ORMDL1 OSBPL8 OSCAR OSM OSMR OTUB1 OTUD4 OXSR1 P2RY8 P4HA3 PAIP1 PAK1IP1 PAK2 PALLD PALMD PAN3 PANK3 PAPOLA PAPOLG PAPPA PARP1 PARP4 PARP9 PARPBP PARVG PAWR PAX6 PAXBP1 PAXIP1 PBRM1 PCDH12 PCDH17 PCDH7 PCF11 PCNP PCOLCE PCSK5 PDCD10 PDE2A PDGFB PDGFC PDGFRA PDGFRB PDLIM3 PDLIM4 PDLIM7 PDPN PDS5A PECAM1 PEX13 PEX16 PEX19 PGGT1B PGRMC1 PGRMC2 PHF10 PHF14 PHF19 PHF20L1 PHF3 PHF6 PHIP PI4K2B PIAS1 PIAS2 PIAS3 PIBF1 PICALM PICK1 PIEZO2 PIGK PIK3C2A PIK3CA PIK3CB PIK3CD PIK3R1 PIK3R4 PIK3R5 PIK3R6 PIKFYVE PILRA PKMYT1 PKN2 PLA2G7 PLAA PLAC9 PLAGL2 PLAT PLAU PLEC PLEK PLEKHA1 PLEKHA3 PLEKHF2 PLEKHO1 PLEKHO2 PLK4 PLXDC1 PLXDC2 PLXNC1 PML PMP22 PMPCA PMS1 PMS2 PNISR PNO1 PNPT1 PNRC2 POC1A POC5 PODN PODNL1 POFUT1 POGZ POLE2 POLG2 POLI POLK POLQ POLR2E POLR2G POLR2L POLR2M POLRMT POMP POP7 POPDC2 POSTN POU2F1 POU5F1 PPARA PPARG PPAT PPHLN1 PPID PPIG PPIL4 PPIP5K2 PPP1CB PPP1CC PPP1R12A PPP1R15B PPP1R16A PPP1R16B PPP1R18 PPP1R2 PPP1R26 PPP1R37 PPP2R2A PPP2R3C PPP2R5A PPP2R5E PPP3R1 PPP4C PPP4R2 PPP6C PPP6R3 PPWD1 PRC1 PRDM10 PRDX1 PRELP PREPL PREX2 PRIMPOL PRKAA1 PRKAR1A PRKAR1B PRKAR2A PRKCB PRKCH PRKCI PRKD1 PRKRA PRP4K PRPF18 PRPF38A PRPF38B PRPF39 PRPF40A PRR16 PRR22 PRRC2C PRRX1 PSD PSIP1 PSMA1 PSMA2 PSMA4 PSMA7 PSMB2 PSMB3 PSMB4 PSMB6 PSMB7 PSMC1 PSMC3 PSMC5 PSMD12 PSMD14 PSME4 PSTPIP1 PTAFR PTAR1 PTBP1 PTBP3 PTGER3 PTGES3 PTGIR PTGIS PTN PTPN4 PTPRC PTPRM PTTG1 PUF60 PUM2 PURB PUS10 PXDN QKI QRICH1 RAB10 RAB18 RAB1A RAB31 RAB34 RAB3GAP1 RAB5A RAB6A RAB8B RABGAP1L RABL3 RAC1 RAC2 RACGAP1 RAD17 RAD21 RAD51AP1 RAI1 RAI14 RALA RALB RALGAPA1 RALGPS2 RALY RANBP2 RAP1A RAP1GDS1 RAP2A RAP2C RAPGEF6 RARA RARS2 RASA2 RASAL3 RASSF2 RASSF8 RB1 RBAK RBBP4 RBBP5 RBBP6 RBBP8 RBCK1 RBFOX2 RBM10 RBM12 RBM15 RBM25 RBM26 RBM27 RBM41 RBM6 RBM7 RBMS3 RBMX RBPJ RBPMS2 RC3H1 RC3H2 RCC1 RCHY1 RCN2 RCN3 RCSD1 RECK REL RELA REST REV1 REV3L RFC3 RFC4 RFC5 RFTN1 RFX1 RFX5 RFXANK RFXAP RGMA RGS19 RHOH RHOJ RHOT2 RICTOR RIF1 RIOK2 RLIM RMDN1 RMI1 RNF11 RNF13 RNF14 RNF169 RNF185 RNF208 RNF6 RNPC3 ROBO4 RPAP2 RPAP3 RPE RPF1 RPL18 RPL18A RPL21 RPL22 RPL24 RPL28 RPLP0 RPLP1 RPLP2 RPRD1B RPS16 RPS18 RPS25 RPS6KB1 RPS6KB2 RPUSD1 RRM1 RRM2 RRN3 RRP12 RRP15 RSBN1 RSF1 RSRC1 RSRC2 RTN1 RTN3 RTN4 RUFY2 RUNX1 RUNX1T1 RUNX2 RUNX3 RWDD4 RYBP S100A9 S1PR1 S1PR3 SACM1L SAFB SAMD4A SAMD9L SAMSN1 SAR1A SASH3 SATB1 SAXO4 SAXO6 SCAF11 SCAF8 SCAMP1 SCARF2 SCFD1 SCIMP SCOC SCP2 SCRIB SCYL2 SDAD1 SDC2 SDCBP SDE2 SDHD SDK1 SDS SEC11C SEC22A SEC23IP SEC24A SEC62 SECISBP2L SEH1L SEL1L SELL SELPLG SEMA3G SEMA6B SENP1 SENP2 SENP6 SENP7 SERINC1 SERPINF1 SERPING1 SERPINH1 SETD1A SETD2 SETD3 SETD5 SETDB2 SFMBT2 SFR1 SFRP4 SFT2D1 SFT2D2 SGCD SGIP1 SH2B1 SH2B2 SH2D3C SH3GLB1 SHE SHOC2 SHPRH SIGLEC1 SIGLEC10 SIKE1 SIRAL1 SIRPB2 SIRT1 SKA1 SKA2 SKI SKP1 SKP2 SLA SLA2 SLAIN2 SLAMF7 SLAMF8 SLC11A1 SLC15A3 SLC1A3 SLC22A17 SLC25A11 SLC25A36 SLC25A40 SLC25A46 SLC30A6 SLC33A1 SLC35A1 SLC35A3 SLC35A5 SLC35H1 SLC38A1 SLC38A2 SLC39A3 SLC39A9 SLC4A1AP SLC4A7 SLC9A9 SLFN11 SLIT3 SLK SLMAP SLTM SLU7 SLX4 SMAD2 SMAD3 SMAD4 SMAD5 SMAGP SMARCA5 SMARCAD1 SMARCE1 SMC2 SMC4 SMC5 SMC6 SMCHD1 SMG1 SMIM15 SMNDC1 SNAI1 SNAI2 SNRNP27 SNRNP70 SNRPC SNRPG SNX13 SNX16 SNX2 SNX3 SNX4 SNX6 SOCS4 SOCS5 SON SORCS2 SOS1 SOS2 SOX17 SOX18 SOX4 SP1 SP3 SPARC SPARCL1 SPAST SPATA13 SPC25 SPCS3 SPDL1 SPEN SPG21 SPI1 SPN SPOCK1 SPOCK2 SPON2 SPOPL SPTAN1 SPTY2D1 SRC SREBF1 SREK1 SRF SRFBP1 SRGN SRP19 SRP54 SRP72 SRP9 SRRM1 SRSF1 SRSF10 SRSF11 SRSF2 SRSF3 SS18L1 SSB SSC5D ST8SIA4 STAB1 STAG1 STAG2 STAM2 STARD8 STAT1 STAT2 STAT3 STAT4 STAT6 STAU2 STK11 STK25 STON1 STRBP STRN STUB1 STX12 STX16 STX6 STX7 STXBP3 STYX SUB1 SUCLA2 SUCO SUDS3 SUFU SUGP1 SUGT1 SULF1 SUMO1 SUMO2 SUPT20H SUV39H2 SUZ12 SV2A SVIP SYDE1 SYF2 SYNCRIP SYNDIG1 SYNGR1 SYNM SYNPO2 SYPL1 SYT11 TAB3 TAF13 TAF15 TAF1A TAF1B TAF1D TAF2 TAGAP TAGLN TAL1 TANK TAOK1 TARDBP TATDN1 TAX1BP1 TBC1D10C TBC1D15 TBC1D23 TBC1D31 TBCA TBK1 TBL1XR1 TBXA2R TCEANC TCF4 TCF7L1 TDG TEAD1 TEK TELO2 TENM4 TFAM TFAP2A TFB2M TFDP1 TFIP11 TGDS TGFB1 TGFB1I1 TGFB3 TGS1 THAP1 THAP5 THAP6 THBD THBS1 THBS2 THEMIS2 THOC2 THOP1 THUMPD1 THY1 TIE1 TIGIT TIMMDC1 TIMP1 TIMP2 TIMP3 TIPE2 TIPIN TIPRL TLK1 TLN1 TLR2 TM9SF2 TM9SF4 TMA16 TMBIM4 TMED2 TMED5 TMED7 TMED8 TMEM119 TMEM123 TMEM126B TMEM128 TMEM140 TMEM147 TMEM14A TMEM14B TMEM14C TMEM161A TMEM167A TMEM167B TMEM182 TMEM184C TMEM200B TMEM203 TMEM204 TMEM205 TMEM209 TMEM218 TMEM229B TMEM237 TMEM254 TMEM259 TMEM86A TMF1 TMPO TMX1 TMX2 TMX3 TNC TNFAIP3 TNFRSF8 TNFSF4 TNKS TNKS2 TNPO1 TNS1 TNXB TOP2B TOPBP1 TOPORS TP53 TPD52 TPP2 TRAF3IP3 TRAM1 TRAPPC11 TRAPPC13 TRAPPC6B TREM1 TREM2 TRERF1 TRIM13 TRIM23 TRIM28 TRIM33 TRIM38 TRIM39 TRIM41 TRIM59 TRIP11 TRIP12 TRIP4 TRIQK TRMT10C TRMT11 TRMT13 TRMT1L TRMT5 TRO TRPC1 TRPM7 TRPV2 TRRAP TRUB1 TSEN54 TSGA10 TSHZ3 TSN TSPAN11 TSPAN4 TSPYL5 TTC14 TTC27 TTC33 TTK TTLL3 TUBA1A TUBB6 TWF1 TWIST1 TWIST2 TXN TXNDC9 TYMP TYROBP TYW5 U2AF2 U2SURP UBA5 UBA52 UBA6 UBC UBE2A UBE2B UBE2D1 UBE2D2 UBE2D3 UBE2E1 UBE2E3 UBE2I UBE2J1 UBE2K UBE2N UBE2V1 UBE2V2 UBE2W UBE3A UBE4A UBL3 UBLCP1 UBN2 UBR3 UBR4 UBTD2 UBXN2A UBXN4 UBXN7 UCHL5 UEVLD UFL1 UGGT2 UGP2 UHMK1 UHRF1 ULK1 UNC50 UNC5B UPF1 UPF2 UQCC1 UQCRB UQCRQ USF1 USF2 USHBP1 USO1 USP1 USP16 USP8 USPL1 UTP14C UTP6 UXT VAMP3 VAMP4 VAMP5 VAMP7 VAPA VAPB VASH1 VASN VBP1 VCAM1 VCAN VCF2 VCPIP1 VDR VEGFC VEZT VHL VIM VMA21 VPS13A VPS13B VPS13C VPS13D VPS25 VPS26A VPS35 VPS36 VPS37A VPS37C VPS54 VPS8 VPS9D1 VRK1 VRK2 VSIG4 VSTM4 VTA1 VTI1B VWA8 VWF WAC WAS WASL WBP4 WDFY3 WDFY4 WDR18 WDR27 WDR33 WDR36 WDR43 WDR75 WDR76 WDR89 WIPF1 WT1 WTAP WWTR1 XIAP XPO1 XPR1 XRCC5 YBX1 YES1 YIF1B YIPF1 YIPF4 YIPF5 YIPF6 YME1L1 YTHDC1 YTHDF1 YWHAQ YWHAZ YY1 ZAP70 ZBTB1 ZBTB11 ZBTB24 ZBTB41 ZBTB44 ZBTB6 ZC3H11A ZC3H15 ZC3H7B ZCCHC10 ZCCHC7 ZCCHC8 ZCCHC9 ZCRB1 ZDHHC20 ZDHHC21 ZEB1 ZEB2 ZFAND1 ZFAND6 ZFC3H1 ZFHX3 ZFP91 ZFR ZFYVE16 ZFYVE21 ZFYVE26 ZGRF1 ZHX1 ZKSCAN4 ZKSCAN8 ZMPSTE24 ZMYM1 ZMYM2 ZMYM4 ZMYM5 ZMYM6 ZMYND11 ZNF106 ZNF107 ZNF12 ZNF146 ZNF148 ZNF205 ZNF22 ZNF24 ZNF273 ZNF280D ZNF281 ZNF292 ZNF326 ZNF33A ZNF354B ZNF407 ZNF430 ZNF44 ZNF451 ZNF469 ZNF473 ZNF48 ZNF507 ZNF518A ZNF521 ZNF526 ZNF527 ZNF532 ZNF566 ZNF638 ZNF644 ZNF654 ZNF664 ZNF675 ZNF678 ZNF680 ZNF770 ZNF782 ZNF800 ZNF837 ZNF91 ZNF92 ZNHIT6 ZRANB2 ZSCAN29 ZWILCH ZYG11B ZZZ3

Column: supplementary_tables_bbaf081.xlsx-Table_S4-Unnamed_1
Genes (496): A2M AAK1 ABCB8 ABHD13 ACAN ACHE ADAM10 AEBP2 AFF4 AGGF1 AGO1 AHR AKTIP ALDH1A3 ALOX12 ALOX5 ALOX5AP AMACR ANAPC4 ANGPT2 ANGPTL4 ANKIB1 ANKRD44 APAF1 ARHGAP12 ARID3A ARID4B ARL5B ASPH ATF7IP ATG14 ATG5 ATP13A3 ATP9A ATXN1 B4GALT5 B4GALT6 BACE1 BACH1 BAG2 BCL6 BCORL1 BDKRB2 BIRC5 BLOC1S2 BLTP1 BMI1 BMP2 BMPR2 BNIP2 BRCA1 BRD7 BRMS1L BRWD1 BTG1 C4A CABLES1 CAMSAP1 CARD8 CARF CARM1 CAV1 CBFB CCL5 CCND1 CCNE1 CCR1 CCR5 CD151 CD2 CD28 CD2AP CD36 CD99 CDC25A CDC25C CDC6 CDCA7 CDH11 CDH17 CDK1 CDK2 CDK20 CDK5R1 CDK6 CDKN1A CDKN2B CDON CENPH CEP120 CEP350 CEP97 CFLAR CHD1 CHIC1 CHORDC1 CHST2 CIITA CLK3 CNOT4 CNOT6 CNOT6L COIL COL1A1 COX7C CPEB2 CREB1 CREBBP CREBRF CRIM1 CRMP1 CSF1 CSF3R CTCF CTNND1 CTSB CTSL CXCL12 CXCL14 CXCL8 CYBB CYLD DDX52 DDX6 DENND4C DENND6A DENR DHFR DHX36 DHX9 DICER1 DISC1 DNMT1 DOCK4 DPYSL2 DRAM1 DROSHA DTNA DTX4 DUSP10 DYNC1LI2 E2F1 EDEM1 EDNRB EGFR EHD3 EIF1AX ELF2 ELK4 ELMOD2 ELN ENG EP300 EPM2AIP1 ERBB2 ERC1 ERG ETS1 F13A1 FAS FBLN1 FBN1 FBXO45 FBXW7 FCHO2 FES FGF1 FKBP14 FLT1 FLT4 FMNL2 FMR1 FN1 FOS FOXA1 FOXM1 FOXN2 FRS2 FST FSTL3 FXR2 FYCO1 G3BP2 GAB1 GADD45G GIPR GJA1 GNLY GPATCH11 GPNMB GSK3B GSTP1 GTF2B GTF2H1 GUCY2C HAS2 HBP1 HCK HDAC7 HEPH HIC1 HIF1A HIPK2 HLA-A HLA-B HLA-DPB1 HLA-DQA1 HLA-DRA HLA-E HLA-F HMOX1 HNRNPA2B1 HOOK3 HPSE HRAS HSD17B11 HSP90AB1 HSPA5 HTT HYAL1 HYCC2 ICAM1 IFI16 IFIT3 IGF1R IL1B IL2RA IL2RB IL6R IL6ST ILK INSIG2 IPO7 IRF2 IRF7 ITGAX ITGB1 ITGB8 ITPRIPL2 JUNB KANSL1L KAT6A KATNAL1 KCNH2 KCNN3 KLF5 KLHL28 KMT2A KMT2B KPNA2 L2HGDH LATS2 LCAT LCK LCOR LIN54 LOXL4 LRP6 LRRC58 LSP1 MAP1B MAP3K12 MAP3K14 MAP3K2 MAT2B MBNL1 MBNL3 MCAM MCM10 MDGA1 MDM2 MED1 MED13 MEF2A MEF2C MEP1A MET MGAT4A MIER3 MIF MMD MMP2 MMS22L MORC3 MPEG1 MSI2 MSR1 MTA1 MTA3 MTDH MTMR3 MX1 MYADM MYBL1 N4BP1 NAA25 NAP1L1 NDUFV1 NEDD1 NEGR1 NF1 NLGN2 NME3 NOS2 NOS3 NPAT NR3C1 NR4A3 NRBF2 NRIP1 NUFIP2 NUS1 ODC1 OPTN OTUD4 PAK2 PATL1 PDCD10 PDE7A PDGFC PDK4 PEX13 PHACTR2 PHC3 PHIP PIK3CA PIP4K2A PLAT PLEKHA6 PLK1 PLK4 PLXNA1 PMAIP1 PODXL POLD2 POU2F1 POU2F2 PPP1R16B PPP1R9B PPP2CA PPP2R1B PPP3R1 PPP4R2 PRDX3 PRRX1 PSEN1 PSIP1 PTAR1 PTBP1 PTBP2 PTBP3 PTEN PTGDS PTGES PTGIR PTGS2 PTN PTP4A1 PTPRJ PURB QSOX2 RAB18 RAB23 RABGAP1 RACGAP1 RAD21 RALGAPB RAP1A RB1 RBBP8 RECK RECQL4 REST RFX7 RHOQ RIGI RNF11 RNF2 RNF6 ROCK2 RORA RPS6KA5 RRM2B RSBN1L RUNX2 SAA1 SAMD12 SDE2 SECISBP2L SELL SENP1 SERPINE1 SERPINF1 SETD2 SGPL1 SIGIRR SIGMAR1 SIK3 SIRT1 SIVA1 SLC30A7 SLC44A1 SMARCAD1 SMCHD1 SMURF1 SNAI1 SNAI2 SNAPC1 SNRK SNTB2 SPATA2 SPI1 SRSF1 ST6GAL1 STAM STARD8 STAT1 STAT2 STK11 STMN1 STYX SUCO SUMO1 SVIP TAF7 TBL1XR1 TCN2 TDO2 TERF2 TFAM TFCP2 TGFB3 THBD THBS1 TIMP1 TIMP2 TIPARP TJP1 TMEM161B TMEM245 TMEM33 TMTC3 TMX3 TNC TNFSF4 TNPO1 TNRC6C TNS1 TOP2A TOPBP1 TP53INP1 TRIM13 TRPS1 UBE3A UBN2 UBR3 UBXN2A UBXN4 UGCG UHMK1 UHRF1 UNG UNK USP25 USP9X VAMP4 VASH1 VCAN VEGFA VIM VWF WAS WNT5A XPC XPO1 XRN1 YWHAQ ZBTB34 ZBTB43 ZBTB7A ZDHHC21 ZDHHC5 ZEB1 ZFHX3 ZFX ZFYVE26 ZNF117 ZNF217 ZNF318 ZNF516 ZNF644 ZNF780B ZNF800 ZNF827 ZRANB1 ZSWIM6

Column: supplementary_tables_bbaf081.xlsx-Table_S7-Table_S8_Differential_expression_of_miR-8485_target_genes_upon_miR-8485_overexpression
Genes (13): AAK1 CRIM1 ETS1 GSK3B MDGA1 MMS22L MYADM QSOX2 RABGAP1 SLC44A1 SMCHD1 TNPO1 UBN2

Column: supplementary_tables_bbaf081.xlsx-Table_S8-Table_S9_Differential_expression_of_the_genes_in_Fig_5g
Genes (15): AKT2 AKT3 BRAF CASP9 CCND1 FOS KRAS MAP2K1 MAPK1 PIK3CA PIK3CB PIK3R1 PLAU TGFBR2 TONSL

Column: supplementary_tables_bbaf081.xlsx-Table_S9-Table_S10_Fibroblast-tumor_cell_crosstalk_network_in_primary_head_and_neck_squamous_cell_carcinoma_HNSCC
Genes (90): AR BACH1 BATF BCL11A CEBPB CREB1 CTCF CTNNB1 E2F1 E2F4 E2F6 EBF1 EGR1 ELK1 EP300 ESR1 ESR2 ETS1 ETS2 EZH2 FLI1 FOS FOXA1 FOXA2 FOXL1 FOXO1 FOXP2 FOXP3 GATA1 GATA2 GATA3 HNF4A ID1 IRF1 JUN MAX MAZ MEF2A MEIS1 MITF MYC MYCN NANOG NFKB1 NKX2-1 NR3C1 PAX5 PBX3 POU2F1 POU2F2 POU3F2 POU5F1 PPARG RAD21 RBPJ RELA REST RNF2 RUNX1 RUNX2 SF1 SMAD3 SMAD4 SOX2 SOX9 SP1 SPI1 SREBF1 SRF SRY STAT1 STAT2 STAT3 STAT4 STAT5A STAT5B SUZ12 TAL1 TBP TCF3 TCF4 TEAD4 TFAP2A TFAP2C TP53 TP63 USF1 YY1 ZBTB7A ZEB1

Column: supplementary_tables_bbaf081.xlsx-Table_S9-Unnamed_1; supplementary_tables_bbaf081.xlsx-Table_S9-Unnamed_6
Genes (46): BMP1 BMP8A CCL2 CCN1 CCN2 CDH11 CDH23 CFH CLEC11A CLSTN1 COL1A1 COL4A1 CXCL14 EFEMP1 F11R GAS6 GLG1 GPNMB HLA-F HLA-G HMGB1 ID1 IL10 INHBA JAG1 JAM2 LAMB2 LAMC2 LRPAP1 MDK MIF NID1 NRXN3 PGF PSAP RGMA SFRP2 SPN TGFB3 THBS2 THBS4 TIMP1 TNFSF14 TNFSF15 TXLNA WNT7B

Column: supplementary_tables_bbaf081.xlsx-Table_S9-Unnamed_7; supplementary_tables_bbaf081.xlsx-Table_S9-Unnamed_12
Genes (43): ATF6 CTNNB1 ELF1 ELK4 EP300 ERG ETS2 FGFR3 FOS HIF1A HSF1 ID1 JUN MAF MAX MYC NCOR2 NFKB1 NOTCH1 NRF1 PPARA PTEN RBPJ RCOR3 RELA RFX5 RNF2 RREB1 SMAD1 SMAD2 SMAD4 SQSTM1 STAT1 STAT3 TAF1 TCF12 TCF3 TEAD4 TFAP2C TGIF1 TP53 VDR YY1

Column: supplementary_tables_bbaf081.xlsx-Table_S10-Table_S11_Fibroblast-tumor_cell_crosstalk_network_in_metastatic_HNSCC
Genes (82): AHR AR BACH1 BATF BRD4 CEBPB CREB1 CTCF CUX1 E2F1 E2F4 EBF1 EGR1 ELK1 EP300 ESR1 ETS1 ETS2 EZH2 FLI1 FOS FOXA1 FOXA2 FOXJ2 FOXL1 FOXP2 FOXP3 GATA1 GATA2 GATA3 HNF4A HSF1 ID1 IRF1 JUN MAX MAZ MEF2A MEIS1 MYC MYCN NANOG NFKB1 PAX2 PAX5 POU2F2 POU3F2 POU5F1 PPARG RAD21 RBPJ RELA REST RFX5 RNF2 RORA RUNX1 RUNX2 SF1 SMAD3 SMAD4 SOX2 SOX9 SP1 SPI1 SRF STAT2 STAT3 STAT4 SUZ12 TAL1 TCF3 TCF4 TCF7L2 TEAD4 TFAP2A TFAP2C TP53 TP63 USF1 YY1 ZEB1

Column: supplementary_tables_bbaf081.xlsx-Table_S10-Unnamed_1; supplementary_tables_bbaf081.xlsx-Table_S10-Unnamed_6
Genes (40): A2M ADAM9 ANGPT2 BMP8A CCN1 CCN2 CDH11 CDH23 CFH CLEC11A CX3CL1 FGF5 FGF7 GAS6 GLG1 HLA-F HMGB1 HSPG2 ID1 IL10 INHBA JAG1 LAMB2 LAMC2 LRPAP1 MDK MIF NID1 OCLN PCDHB16 PGF PSAP PSEN1 RGMA TGFB3 THBS2 TIMP1 TNFSF14 TNFSF15 TXLNA

Column: supplementary_tables_bbaf081.xlsx-Table_S10-Unnamed_7; supplementary_tables_bbaf081.xlsx-Table_S10-Unnamed_12
Genes (43): AHR ATF6 BRCA1 CTNNB1 ELK4 EP300 ETS2 FGFR3 FOS HSF1 ID1 JUN MAF MAFF MAX MYC NCOR2 NFKB1 NOTCH1 NRF1 POU5F1 PPARA RCOR3 REL RNF2 RREB1 SMAD1 SMAD2 SMAD3 SMAD4 SOX2 SP3 SQSTM1 STAT1 STAT3 TAF1 TCF3 TEAD4 TGIF1 TP53 TYK2 VDR YY1

Column: supplementary_tables_bbaf081.xlsx-Table_S11-Table_S12_Previously_reported_cancer_associations_of_TFs_and_ligands_depicted_in_Fig_6g
Genes (49): ATF6 BMP8A CCN1 CCN2 CDH11 CDH23 CFH CLEC11A CREB1 CTCF CTNNB1 EGR1 EP300 ESR1 FGFR3 FOS GAS6 GLG1 HLA-F HNF4A HSF1 IL10 INHBA JAG1 JUN LAMB2 LAMC2 MDK MIF MYC NFKB1 NID1 NOTCH1 PGF PPARA RREB1 SMAD1 SMAD4 SPI1 SQSTM1 STAT1 STAT3 TCF3 THBS2 TIMP1 TNFSF15 TP53 VDR YY1
